Paper: PMC12012941
Gene lists read by software from the paper's tables and supplementary files (Rummagene). Names were converted to human gene symbols, whatever the organism studied; row order is not kept.

Column: 13036_2025_Article_502.nxml-Table_1-Gene
Genes (7): ACAN, COL2A1, COMP, ELN, GAPDH, RPL13, RUNX2
